Paper: PMC6618075
Source: Rummagene, which extracts columns of genes from supplementary tables. Genes are given as human symbols even where the study used another organism, and not in the table's order.

Column: PATH-247-381-s003.docx-0-Gene_symbol
Caption: in 48 proteins upregulated in BM1 relative to PCC cells (see supplementary material, Table **S1**)  Table S1. Proteomic results for up‐regulated proteins within the SILAC comparison of parental (PCC) and bone‐homing (BM1) MDA‐MB‐231 cells  Click here for additional data file
Genes (48): SPANXB1, MTHFD1, ITGA6, CDC20, FMNL1, PCNT, CMTR1, SERPINB2, FSCN1, MMP1, CKB, MYO9B, RGS10, STMN1, GSTM1, TGM2, CDCP1, PGRMC2, EVI2B, NCEH1, TRIP10, FTL, ADK, FHL2, PTPN1, VIM, NPC1, ECI2, NAMPT, CPNE1, WARS1, CNDP2, CUTA, CPPED1, EPS15L1, TXLNA, CLIC4, DOCK4, CD44, NUCB1, XPNPEP1, CCDC124, SLC1A5, ANXA3, TIMM9, ITCH, GSDME, NAP1L1
